Paper: PMC4986275
Source: Rummagene, which extracts columns of genes from supplementary tables. Genes are given as human symbols even where the study used another organism, and not in the table's order.

Column: 12864_2016_Article_3001.nxml--Upstream_Regulators_output_individual
Caption: I, were LPS, IFNalpha, IFNgamma, TGFbeta1, TNF, IL10, STAT3, IL6, IL13, and tretinoin (Table **8**)  The 10-top-AID/APOBEC signature-linked Upstream Regulators identified by systems biology approach (algorithm I)ESR1Upstream RegulatorlipopolysaccharideInterferon alphaIFNGTGFB1TNFIL10STAT3IL6IL13tretinoin
Genes (8): ESR1 IFNG IL10 IL13 IL6 STAT3 TGFB1 TNF
